Gene lists read by software from the paper's tables and supplementary files (Rummagene). Names were converted to human gene symbols, whatever the organism studied; row order is not kept.

Genes (73): SPOP, PAIP2, DHX33, GABRA3, GPATCH8, ITPR1, B2M, SAE1, VPS33A, TMEM63B, KIAA0319L, MCC, ZCCHC8, TTYH3, H2AC6, PDCD6, CLPTM1L, TFE3, DOT1L, FNDC3B, ABCC3, SFPQ, TUBB4B, LHFPL2, WIPF2, SFMBT1, CTIF, GLIS3, NEK6, COL18A1, TGFB1, KIF1B, ZZEF1, TRIP12, PKNOX1, ZBTB20, RAF1, TIPE1, ATG2A, GPC6, HNRNPL, PCCA, MAP7, PRKAB2, PLAC1, SLMAP, LRRC41, NUP205, GLI3, HUNK, LMAN2, PCM1, AFTPH, STRN3, GORASP2, GFPT1, CBX5, DLGAP4, ARB2A, KDM2A, MTCL1, MRPS35, MAPKAPK5, MBD5, WSCD1, AHDC1, PRORP, TNRC6B, CS, TMEM164, RHOA, TFG, SLC36A1
Column: NIHMS472502-supplement-5.xlsx-FreezeFusions_83_65samples-GeneA

Genes (73): GOLGA1, SLC16A14, ZBTB20, ONECUT3, ACOD1, ACAD10, MORN1, FHIT, ABHD5, PSMD6, NFE2, TFE3, GABRA3, THRB, CTNNA1, SSNA1, SFPQ, CDC25C, PSMB7, WDR91, SUGCT, WIPF1, SIRT2, MRPL14, NDUFV3, IQCE, CLIP1, SETMAR, DIAPH2, GPC5, NICN1, SPOCK1, FBP2, PACS1, H2BW2, LHFPL2, TMEM40, SPARCL1, SMCO2, DIAPH3, ANKFY1, DSCAM, FAM117A, PAN2, ZMYM4, WDR18, MAMLD1, H2AC6, BCAN, NLRP1, METTL3, PEDS1, EP300, CDHR2, ADARB1, CD200R1, SHISAL2A, NRG1, PLGRKT, CCDC97, ARF4, TERT, GRM4, FAM177A1, LRRC41, SPEF2, RSRC2, ADGRG7, NFU1, EFCAB6, RAPGEFL1, SKIC3, UBE4B
Column: NIHMS472502-supplement-5.xlsx-FreezeFusions_83_65samples-GeneB

Genes (15): MTCL1, GORASP2, ZSCAN9, CMTR1, TSPAN4, CTIF, BTN2A1, ILRUN, SLC36A1, SFPQ, ARB2A, SLMAP, TFE3, CYP39A1, ZCCHC8
Column: NIHMS472502-supplement-5.xlsx-Validation_fusions_filtered-GeneA

Genes (14): WIPF1, LRRC1, GPX6, RSRC2, MRPS18A, SKIC3, TFE3, SFPQ, FHIT, ARF4, LRRC41, CD151, GRM4, LEMD2
Column: NIHMS472502-supplement-5.xlsx-Validation_fusions_filtered-GeneB

Genes (341): MED21, DOK2, ERG, CNKSR2, RBM17, DPM2, IL1R2, GPT, PRSS16, CHRNA6, IFNGR2, CACNA1G, NR2E1, NFAT5, MAP7D2, SP8, HSPA12B, PRDM7, MLNR, FLT3, SLA, CLEC14A, HCN1, DTL, GCSAM, LRFN3, FES, SLC27A6, CPNE6, COLEC11, KRT80, DOCK8, MPIG6B, CCN4, RIMS4, GZMA, HENMT1, GPR55, SRRT, CFAP184, HSPB6, WNK2, TWIST1, CASP8, NCKAP1L, LCP2, BTD, TAS2R9, SASH3, ACTL6B, AOAH, RGN, PLCL1, CRYGN, NLRP12, CAB39L, TMEM171, TMC6, FAR2, APCDD1, CLEC2B, ADPRHL1, EVI2B, RGS7, SPATA12, ANGPTL6, ATP6V1E2, TM6SF1, CYP4F22, LEAP2, GAS7, FYB1, UHRF1, CSNK1E, SOX8, ELF4, C1QTNF9, SFN, MYO16, PRTN3, BNC1, ZNF540, H3C6, GNAS, AFF3, C22orf15, ANK2, TBX20, FGF6, NKX6-2, IRF7, INSM2, ADGRG1, SLC34A3, RELA, DSC1, IL2RA, CXCR5, MISP, SOX1, PRSS8, SLC7A10, SHROOM1, SLC13A5, CUBN, GALR3, GNMT, CPA5, KCNS1, C16orf54, P2RY11, CDHR5, KCNQ1, HTATIP2, TM4SF18, ARMCX4, ATP8A2, NAV1, AMDHD1, ASCL2, PKLR, RFFL, SRD5A2, IL17RE, KCNK4, HJV, GPR17, ATP10A, SLC22A9, CRMP1, PRAC1, SORBS2, PADI4, CACNG4, CLXN, EVA1A, NPB, PTPN22, TCERG1L, IL1B, CD69, EPHA5, STING1, UBD, MLLT11, DIRAS3, RFTN2, TP73, GPR26, SVOPL, GNG4, MUC15, SLC2A2, ADRB1, OTOP1, NPAS4, CD151, DIO1, IZUMO2, SLC51A, PACSIN1, DAAM2, CCND1, POU4F2, ADRA2C, CD6, CRISP2, SLC22A2, HBQ1, CTSZ, DRC7, LVRN, MGAT1, SOX17, FAM124B, BST2, HOXD3, GRB10, BATF, ASIC3, POU4F1, ICAM3, SALL4, PTF1A, RUNX3, LCP1, GCSAML, GJD2, TLR7, SSTR4, FERD3L, JAML, CPEB4, HTR7, AANAT, GPR25, COMP, FAM78A, ADGRE3, EHD3, TMEM116, LRRC3, DVL3, HCAR2, C22orf31, OSM, SFRP1, FFAR2, SLAMF7, DNASE1L3, GAPT, KCNJ15, PAQR5, PGCKA1, PRKG2, PAX7, RETNLB, GAL3ST3, GRIA2, GNA15, PIK3C2A, MEST, PYCARD, BPIFB4, HMGA1, NT5C1A, SLC22A7, CD9, UTF1, FOXI2, TLX3, LCE3A, BEND2, TNFSF8, IRX4, SLC17A1, OXT, FABP1, EVI2A, TMEM132D, NLRC5, DSC3, PLAAT2, RFX6, CEBPE, HNMT, IGF2BP1, FOXD3, AGR2, CPA3, SLC16A3, PCDH8, CRYBB3, GPR21, OTOS, TBATA, PLCB2, RASGRF1, JOSD2, DLX1, ALOX5AP, KCNC1, MS4A6A, PLA2G3, TRIM40, DLX5, PHACTR2, CYYR1, NMUR1, CAMKK1, SLC5A7, HOXD12, ALDH1A3, GALR1, TIPE2, TMEM119, WDR83, KLF14, CCR7, MC2R, NYX, SMAD2, FAM174C, PLAT, WFIKKN2, SPATA25, CCL15, CFAP100, SEPTIN9, MALL, INSRR, HHATL, KRT81, GREB1, USP10, CMTM2, LPA, NEUROG1, TGM5, SLC10A4, CDH9, NR4A1, ARHGAP25, IL18RAP, FLT4, RALBP1, TSPAN16, MACROH2A1, BIN2, PENK, GCM2, GCM1, TRAF3IP3, SOX3, DGKE, KATNB1, COL18A1, PDE4C, PCED1B, IYD, ENPP3, TNFRSF9, LIMS2, CNNM1, SCRT1, CDSN, ADORA2A, DAPP1, C1orf210, CGB2, GATA4, KCNG3, MAB21L1, ZNF577, PLEK, ELANE, HSPA2, INA, SLC2A14, SYNE4, RINL
Column: NIHMS472502-supplement-9.xlsx-Methylation_P01-Unnamed_1

Genes (598): MED21, SLC40A1, TSPYL1, ZDHHC4, ALDH6A1, RNF41, SDHB, EHD1, CYS1, TEX261, SLC12A4, CYB5A, ADGRF5, UGT2A3, GOLIM4, SPAG7, GID8, RMND5B, SECISBP2L, TMEM63B, TFEC, CNIH1, SDC2, SORBS2, PCGF5, FERMT2, ATL3, CENPB, SOS2, SPNS2, SLC27A2, DNAJB9, RMDN3, TSPAN18, CCNG1, TNS3, HEG1, GIPC2, PEX5, MSRA, UFSP2, ATP6V1B2, SEPHS2, FUBP3, NDFIP1, NPC1, ACE2, ALKBH5, UCK1, GRPEL1, RHOBTB1, ADD3, MMRN2, RMND5A, UPP1, NMD3, AOPEP, H2AZ2, RDX, LRPPRC, MT1X, KHDRBS1, FAF2, RAB21, SDHD, RAMP3, CRY2, HGS, TBC1D16, CTCF, RORC, CAT, BEX3, EPHB4, CTDSP1, GCHFR, DLST, EFCAB14, HS1BP3, MT2A, TSR2, OGDH, GNAQ, LRRC8A, STK32B, TMT1A, SLC25A13, LGALS2, RXRA, SLC16A12, MATR3, FAM174A, IDI1, FBXO3, STX12, DMTN, KIF13B, GBA3, SLC6A13, SYF2, CD99L2, SZRD1, ATP6V1D, KIAA1191, CHTF8, TLCD3A, HIPK2, MPI, POLR2E, IL20RB, CPQ, RNF20, TSKU, GUCY1A1, VPS26C, NCOA4, MRPL50, SLC1A1, PXMP2, SBDS, APEX1, KAT5, ZBTB4, YY1, CLTRN, SGCB, ARMCX3, DIP2C, PLRG1, HIBCH, PITPNC1, HNRNPA0, PLVAP, DNAJC22, SLC25A4, KLF11, PPP1CB, MUL1, TSPAN7, MGAM, MTURN, DNAJA1, SEPHS1, RAD23B, MEPCE, ATXN1L, TBC1D1, DCAF11, SPRING1, PECR, LMO7, ST13, SLC22A11, HACL2, DYNLL2, PCYOX1, ITPRID2, CNDP2, ACSM5, STAT2, ALAD, CNN3, SH3YL1, MME, ACTR10, TRAK2, ADH5, EID1, PCCA, MFAP1, CPT2, F2RL1, FUCA1, TMEM38B, GSTA2, COPS7B, ARLN, TMEM37, SLC25A23, RGL1, SORT1, SETD3, EGLN1, C1RL, PIN1, SPART, MEF2A, DDC, HSDL2, KIF1C, IDH3B, SLPI, SEPTIN7, MALL, SPTBN1, DCTN1, RERG, THRA, ICMT, CUBN, BNIP3, SNX4, TRIM4, STAG2, FAM177A1, GRAMD1A, CDC42, CYYR1, HSP90AA1, MBTPS1, DMXL1, ZNG1A, ATP13A1, HAUS7, FBXW11, FDPS, TNS1, RGCC, SAA1, FOXN3, SERPINF1, PRXL2B, FCGRT, SLC28A1, CDC23, BMPR2, TGFBR2, SF3A1, PRKAG1, G3BP2, CDH13, TCEAL1, ZMPSTE24, SLC39A9, EIF4EBP2, APLNR, SRSF8, SLC35A5, TOMM20, C11orf58, PREPL, TRUB2, OSBP, LRBA, ASNSD1, AMD1, FAM120AOS, MAGEH1, NAT8, PSMB7, EIF3L, CALCRL, SLC44A1, ABHD10, EHHADH, SLC30A9, GDI2, R3HCC1, FRAS1, PGAM1, TMEM245, LGMN, SLC25A37, SLC47A1, MRFAP1, SPIN1, RPL22, CCDC152, TPRG1L, FBXO21, CTBP2, SLU7, ST7, SAMM50, TIMP3, EPAS1, ETFDH, DDAH1, DUSP3, P3H1, KSR1, DENND11, FN3KRP, FCHO2, SLK, RBMX, TTC1, CRAT, PPP1R8, PIK3R3, MTFR1L, RAPGEF4, EIF3A, BCL2L2, GLYATL1, MLEC, CHMP5, SUCLA2, VMP1, HADH, POLDIP3, HBP1, SELENOP, DIAPH1, BCL6, SENP3, IMPA2, ATMIN, EIF2S1, KIF3B, TCEAL8, PLPP1, SEC62, COPS4, CPNE3, ACO2, C1orf115, TMED8, OAZ2, GASK1B, AFG3L2, SCD5, RILPL2, KHK, FAM8A1, LIPA, AUH, FCN3, ADGRL4, MYLIP, MTREX, DDX24, MMGT1, PPP6C, RNF11, TMEM243, IFI16, SLCO2A1, ENO1, FBXL5, FIS1, WDR72, MAPK1, DYSF, DMGDH, AP3S2, PPARG, TBL1X, ERF, MDK, NDST1, KCNJ15, GLG1, CFL2, MRM2, ACADM, MOCS2, TMEM106B, KL, F8, RBM22, MT1A, UNC119B, AKR7A2, GMPR2, KGD4, REEP5, IGFBP1, HNF4A, QDPR, SNX2, EHBP1, SMIM7, ZFR, CYB5D2, ALG2, GNA11, SERBP1, MOAP1, PAIP2, ATP5F1A, PLPP3, CDHR5, VPS35L, AAMP, RAP2A, RCBTB2, IPO11, GHDC, EMCN, COQ5, ACSL1, FAM53B, MTFP1, CCNG2, FAM120A, FEM1B, B3GNT2, ACAA2, PECAM1, AFTPH, ZMYND11, STAT5B, UNC5B, CALM1, MICU1, CFDP1, EAPP, ERBIN, CD34, GLRX5, RAB17, C22orf39, ACLY, SCFD1, SMDT1, SEC31A, KLHL9, IFI44, NETO2, SMIM24, PSKH1, ETV6, TOR1AIP1, TCIRG1, CRB3, BEX2, NARF, UBR7, DOCK1, KLHDC2, MRPL49, ALKAL2, SEMA5B, USP22, SLC3A1, BCAS3, CLIC4, KLF13, FZD1, CD44, TMEM204, AGXT2, COMMD10, PRCP, ESRRA, LRP5, RAB11FIP5, ALDH3A2, ANK3, UBE2D3, HMGN2, ODF2L, BHMT, PDGFD, OSBPL1A, HNRNPH2, VTI1B, MTHFD1, SEPTIN11, DCTN3, HNRNPK, RETSAT, TXNDC15, CYFIP2, EHD4, GIMAP6, RFK, PHF11, NTN4, TP53INP2, SLC7A5, PAM, YTHDF3, METTL9, VAMP3, NHERF2, PHYH, PPM1F, SGMS1, NIPAL3, PCBP2, PHAX, PBLD, EIF5, C1D, LMCD1, DAB2IP, PRUNE2, TMEM59, MTFR1, WASL, ALDH7A1, KLF10, CPEB4, NELFB, AJUBA, MAGT1, MSN, EIF3J, SHFL, PGK1, BNIP3L, DYNC1H1, CLDN4, MTCH1, TACC1, FAM168B, MINDY1, VAPB, ENSA, BMP1, BCKDHA, USO1, SMYD2, GTPBP2, RAB14, PGS1, CLEC3B, TOB2, HSD17B8, BPHL, EFNB1, COMMD2, SLC25A46, VPS4A, FADS3, PTPRG, ATXN7L3B, ARL5A, B3GAT3, HMGN3, SNX12, STOML2, CALM3, GNG12, PTK2, EIF4EBP1, EIF4H, ASAH1, KTN1, SERTAD1, ITGA6, FNBP1L, COL8A1, TM4SF18, ACVRL1, PCBP1, AGMAT, RNF13, CRK, DNAJA2, DDX1, TMED7, BKGD, DYM, TBC1D9B, WLS, SLC39A8, FBXL3, TMEM18, NPR3, PINK1, DSTN, ZNF24, SCP2, EFNB2, SH3BP5, A2M, PNMA1, SEPTIN10, RALB, ARHGEF16, CEBPB, SLC25A11, CTNNA1, PODXL, HDHD5, FARSA, SLC16A9, HNMT, TMEM47, BOD1, SLC39A5, LRP2, CAMK2N1, SERPINA3, CYBC1, NUCKS1, TOLLIP, PTPRB, POLR2C, PLPP5, HADHA, JAK3, LTA4H, GJA1, KDR
Column: NIHMS472502-supplement-9.xlsx-mRNA_p01_ave_10-Unnamed_1

Genes (405): CACNA1S, DNAH14, RELN, AGRN, PRUNE2, ACVR1B, LRRK1, CDH18, PLEKHH2, VPS13C, ZMYM1, RAD50, ALPK2, MYCBP2, NIPBL, DNAH2, ATP8A2, PI4KA, ADGRE3, PRR14L, PKHD1L1, RP1, C17orf75, DOCK3, CPAMD8, CMYA5, HUWE1, ZNF318, ANK3, NCOA3, BIRC2, RIMBP2, GBF1, VPS13B, RYR2, PIK3CA, SDK2, MTUS2, CFH, KIF13A, LAMC2, BRWD1, LRP1B, AHNAK, WDFY3, LRP1, HDAC6, ABCA1, MKI67, AFF3, COL11A1, DOCK7, ZNFX1, ZFAND2B, MUC2, HERC2, GREB1, CUBN, MAML3, CUL9, PAPOLG, HIVEP1, ZNF423, FLG, EYS, GPR179, CDH8, RYR1, EMILIN1, PATJ, NF1, TNC, ESPL1, LAMC3, MYH13, GPATCH8, NLRP9, PZP, MYH2, IL16, LYST, ZFHX3, LRP2, CLCN6, IQGAP1, DOCK10, LRPPRC, TTYH2, CNOT1, NOS1, COL4A5, FLT4, HMCN1, HSPA8, THSD7B, ZDBF2, SLCO1B3, NSD1, FBN1, RFC1, RBM28, YLPM1, MUC16, MED12L, TG, SBF1, LRRCC1, CR1, PPIL4, SDK1, RANBP2, SIGLEC8, SPTA1, VCAN, MYH4, AKAP9, DNAH5, ZZEF1, PXDN, FNIP2, ZFPM2, DMD, CDH19, RALGAPA1, SLC4A10, TPR, RGS3, ANKRD50, SETD2, NAV3, UTRN, SLITRK6, KIF20B, AGL, KIAA1549L, DNAH7, COL1A2, TCF20, SLC16A4, ASPM, ZBTB38, KDR, NFASC, ABCA12, GCN1, SPEN, PARP4, NBR1, DNAH17, PLG, XIRP2, CAD, BDP1, MYO18B, DNAH11, KIF21B, RYR3, CEP164, ZBBX, TTN, TOGARAM1, CSMD2, ABCA13, RBBP6, FAT1, LATS2, PDE4DIP, PCLO, TARBP1, FAT4, FN1, SCN10A, POLR2A, GBA2, NYNRIN, SCAF4, SON, ADAMTS18, MTOR, KANSL1, SLC12A2, NRXN1, ANK2, EP300, UBR4, MED13, CHD4, SPHKAP, DCHS2, AQR, VWF, TNR, DIP2C, PPFIA1, KIF14, USP34, ACAN, PTPRT, PTPRZ1, ITSN2, CHD3, ZC3H18, PCNX1, BIRC6, NFATC3, TRIOBP, PIK3C2G, CACNA1A, FRAS1, ODF2, PCDHA12, EXPH5, NDUFS1, DNAH10, VHL, PBRM1, COL5A3, MICAL3, FLRT2, ADAMTS20, SETD5, MUC17, TET2, GRID1, WNK1, CDCA2, RAPGEF2, MDN1, LAMA1, MAGEC1, PTEN, C3, ATM, TENM1, SSH2, CHD5, SMC3, BRINP2, SPAG17, CDK12, ARHGAP5, DYNC2H1, ROS1, ARID1A, JMJD1C, PDZD2, CSMD3, ATAD5, BAZ2B, FBLN1, CHD9, CDH11, KMT2C, RREB1, ANPEP, SYNE2, PCDH10, TASOR2, PTPN13, PRPF8, CPED1, BTAF1, CTNNA2, NSD3, NPNT, NFE2L2, KCNH7, DNAH9, USP24, CPS1, ZMYM2, FBH1, MYO3A, KIDINS220, ASXL3, COL6A5, DST, CAMSAP1, MAST4, MUC6, ZFHX4, MYH11, COL6A3, FBN3, MROH2B, TUBGCP6, LRRK2, USH2A, DMXL2, PTPRQ, DMXL1, CCDC73, FAT3, FREM1, NUP210L, DNAH8, SFXN4, MARF1, CHD7, ATP13A4, SACS, ZNF407, ZNF800, ERBB3, PKHD1, CELSR1, AKAP13, LRIG3, PLEC, NEB, MACF1, CNOT12, CSMD1, KDM5C, HEATR9, ATP1A1, PRTG, MACROD2, PCNT, GCC2, TP53, ANKRD17, ITGA11, STAG2, DDX50, NBEA, BOD1L1, SART3, TENM4, DNAH3, PCDH7, USF3, PHF20, FAT2, COL2A1, FREM2, STARD9, TAF1, GON4L, VWA8, COL15A1, MYO5B, ADGRL3, UPF2, SYTL2, SCN1A, ALMS1, KMT2A, HECW1, BAP1, TRAPPC11, PCDH15, SIPA1L2, MYO15A, CRB1, SVEP1, NT5DC3, BRCA2, PEG3, ADGRV1, NAV2, SYNE1, SMARCA4, FBN2, PREX1, AHNAK2, XPO1, SLC27A6, COL6A6, XPO5, VPS13D, ECPAS, RAPGEF6, ARFGEF2, IGF2R, APOB, UNC45B, ZNF804B, SECISBP2L, ASH1L, RNF213, ADAMTS12, LRP5, OBSCN, CACNA1C, ATRX, NOTCH2, MYT1L, SALL1, NALCN, HERC1, RRP12, GRIN2B, SYNJ1, LAMA2, PCDHB11, KIF1B, ABCC9, NCOR1, ABCB5, LOXHD1, SETBP1, LRIG2, UGGT1, TSHZ3
Column: NIHMS472502-supplement-6.xlsx-Genomic_Associations-mRNA_cluster

Genes (6): PES1, NDRG1, FBLN1, AXIN1, TRRAP, GPRC5A
Column: NIHMS472502-supplement-7.xlsx-KIRC_StatisticsAllGenes-Unnamed_30

Genes (116): ECT2, EGFR, IGFBP3, MITF, CDC73, NTRK1, AKT3, CBL, MAPK9, ABL2, FGFR1, FLI1, ABL1, FLT1, AKT2, HRAS, FUS, IKBKE, PLAG1, PRKCI, TNC, CSF1R, GOLGA5, SRC, PIK3CG, CBLC, AXL, MERTK, GOPC, DDX6, CLSPN, PTPN11, EWSR1, TET2, BCR, CYLD, ERBB2, PATZ1, FGFR2, CTNNB1, AFF1, ERBB3, TPR, PTK2, KIT, GLI1, RAPGEF1, CDC5L, MAFB, VAV1, BCL3, SS18, CBLB, ELK4, TSC2, HSP90AA1, AKT1, PDGFRA, KMT2A, MYCN, PIK3CA, MET, STK11, MYCL, AFF3, ERBB4, PRKAR1A, KRAS, FYN, BCL2, MAML2, ETV6, CCND2, MYC, MTOR, PAX8, PLCG2, JUNB, NCOA4, MYBL2, BRAF, HMGA2, CXCR4, STYK1, RAP2B, MRAS, USP6, CDX2, JUP, EPHA1, FGFR3, MMP2, MN1, MDM2, MYB, PPARG, RUNX1, TET1, PML, VAV2, MAF, ROS1, EZH2, SMO, BCL6, ETV4, CARD11, JUN, NUP214, REL, FES, GLI3, CDC25A, SMARCB1, DAXX, ATF1
Column: NIHMS472502-supplement-7.xlsx-KIRC_AnnotOG-Gene

Genes (51): FLT1, CCND2, AXL, PATZ1, FGFR1, MAF, ABL1, CDC73, VAV1, GOLGA5, MET, PTK2, DDX6, FYN, HRAS, DAXX, TNC, ERBB4, PDGFRA, PTPN11, EWSR1, PLAG1, ROS1, KRAS, TET2, AFF1, ABL2, KIT, TPR, GLI3, AKT2, ATF1, SMO, AKT3, FUS, FES, PIK3CG, AKT1, JUN, CARD11, TSC2, IKBKE, MYCN, HSP90AA1, JUP, ELK4, EGFR, STK11, SMARCB1, RAPGEF1, SRC
Column: NIHMS472502-supplement-7.xlsx-KIRC_RarelyMutatedOG-Gene

Genes (512): BAP1, TARBP2, CEACAM1, CLDN2, EGF, PTPRJ, EPHB2, CDKN2AIP, AURKA, NF1, BCL11B, RBAK, KLK10, ATF3, NRP1, E2F5, PCGF2, ERCC6, MT1G, UNC5B, SPRY2, CEBPA, SDC2, BIN1, DNMT3B, CREB1, PTPRO, COP1, NOX1, IRS1, PPP2R2B, IRAG1, SDHD, TRRAP, CRK, BTRC, PTGS2, HUWE1, KLF5, ANXA7, ST7L, FBXW7, STIM1, DAPK1, GSDME, KCNRG, EIF2AK2, TCEAL7, EPHB4, MDH1, NUP98, DLGAP5, IGF2R, DHX9, HOXB13, KSR1, DLEC1, TRIM35, RALGDS, MCPH1, BECN1, SYVN1, LIMD1, RASA1, ITGB3, ADAMTS18, NEO1, TP53BP2, ZIC1, SAFB2, EXT1, SLC67A1, RAP1GAP, MTHFR, IRF1, CDKN2C, ESR2, CUL1, TGFBI, IRF8, EPB41L3, SMYD4, GGNBP2, HIPK2, BMI1, RB1, LLGL1, NGFR, ST14, SENP1, PDGFRL, ING4, PBRM1, CPSF3, PPP2R1B, GPC3, TP73, CCN2, HLA-A, AURKB, CDKN1A, KIF1B, DPP4, AKAP12, WT1, WRN, CSRNP1, DIRAS1, HDAC1, SETD2, RASAL1, RB1CC1, PTCH2, CDH11, CDH19, JADE1, ATR, LZTS1, HPGD, RORA, UNC5C, APC, EXT2, CDK6, PEG3, CNTN6, RNF40, WIF1, SRPX, LRIG3, STAT3, DDX3X, NF2, RARB, RHOB, RPS6KA6, PARP1, RBBP6, DCC, NBN, IKZF2, DNAJB4, APP, SUPT7L, GTSE1, SMARCA4, GTPBP4, UBE3A, ENO1, TUSC3, FAT3, BLM, WNT5A, IL6, PKN3, VHL, NFKB1, CDC14A, PROC, CHUK, TP53, KAT5, NR4A1, TMEFF2, PGR, NDRG1, WWOX, ERAP2, FAT2, BRCA1, CDKN2A, PLXNC1, CKAP4, IL24, FAT4, ZFHX3, ZNF224, TNS2, CTNNA1, TRARG1, S100A11, CRIPTO, COQ8A, PALB2, SIRT1, SLC39A1, UNC5A, ACKR3, SOX4, SFRP1, ARHGAP29, ADAM12, FOXP3, SEMA3B, CUX1, PPFIA1, IGFBP6, ZNF185, UBE2D1, LSAMP, PRDM4, RBL2, XDH, SHPRH, EEF1A1, TPTE, TNFRSF10A, ING3, DOT1L, PPARD, RUNX3, KL, BRCA2, DLK1, DLG3, CNOT7, NPRL2, PLK4, SLC4A1, SUMO1, UBE2I, SLIT2, TRIM59, CASP8, FOXP1, SMAD2, CADM1, RELA, PTCH1, NR4A3, MAPK3, TLR2, TSC1, LATS2, IL2RA, HBP1, MEN1, ELOB, MLH1, G3BP2, MYO18B, LOX, CCDC136, LTF, SASH1, LAMA5, TJP1, PRDM1, SOCS3, TRIM8, SIRT3, FLT3, CD4, BRF1, ING1, FAS, PCDH10, SMAD3, BMPR1B, KLF10, TUSC2, CA9, RPS29, FLCN, PRX, RNASEL, LYPD1, DHX34, NIT2, ONECUT1, YEATS4, CAV1, SDHB, ZBTB7A, TSPAN32, CADM3, TCF4, SMARCE1, SPP1, STEAP3, RINT1, HDAC3, PRICKLE1, PF4, THSD1, DMTF1, RBBP5, MAP3K4, DIDO1, TRIM3, PTGES, KAT2B, FRK, NIT1, BTG2, EGR2, LRRC3B, MXD1, AXIN1, MAD1L1, SEC14L2, TBK1, CFLAR, PRODH, FAT1, TES, GPRC5A, TNS1, VBP1, SYNPO2, TMPRSS11A, FBLN1, EGR1, BICRA, CCNDBP1, ITGAV, PTMA, RNF139, CHL1, PRMT5, NDUFA13, BMP2, SMARCA2, PKD1, ING5, ERAP1, AIFM2, FLNA, MIPOL1, ENC1, CDH4, EXTL3, CHD5, BTG4, NHERF1, BARD1, IL10, POU6F2, DDX5, HLTF, SCRIB, INHBA, WASL, TOPORS, TP63, TP53I3, YAP1, ZMYND8, MAP4K1, CFL1, BCAR1, CUL2, MAPK14, SPN, RTN4, RGMA, PPP1R1B, KISS1R, MEF2C, KPNA2, INTS6, DRC4, MPP3, CTNND1, AR, IKZF3, SMAD4, SDCBP, BSG, RRM1, MTUS1, PRDM2, CARS1, ZBTB16, PTPRK, MAML1, TRAF6, SP1, ITGB1, MTAP, CAMTA1, NOX4, MAP3K7, E2F1, JAK2, ITGA5, HACE1, SUZ12, TOPBP1, RASSF6, AKR1B10, PES1, NOP53, MAP1B, SAFB, ARF1, ZYX, ALCAM, TLR4, THY1, TSPYL2, LRP1B, KNL1, ST7, IFNB1, TP53BP1, DLC1, ARL11, G3BP1, IL17A, DNMT1, HTRA3, TNS3, SLC5A8, LETMD1, COPS2, ACACA, GNMT, PLCE1, WFDC1, NDRG2, PLA2R1, EPB41, HIC1, MSH2, TAGLN, SHH, SSBP2, PRKCD, ZDHHC2, GALR1, ELOC, PTPRG, HIF1A, PAX4, PPM1L, WNK2, SYK, RECK, ESRP1, RASSF1, VHLL, RARG, IGFBP4, GPX3, TNFSF10, OPCML, AKR1B1, AHRR, CDH1, CDH13, TFAP2A, EAF2, GSDMD, UBE2D3, CTCF, ALPL, ZMYND10, RASSF2, LATS1, TNFRSF10B, DNAJC11, TSC22D1, SERPINB5, MCC, CLU, CYGB, ADGRB1, CREBBP, PDLIM4, GAK, IDH1, CHFR, WTAP, MOAP1, ZBTB33, DNAJA3, ATM, UBE4B, PIK3C3, TCF3, GTF2E1, KLK6, EIPR1, YWHAE, SOX7, ABTB1, GJA1, CD82, NAP1L4, CDK2, TNK2, INPP4B, ARG1, POU1F1, NOTCH1, HYAL1, UHRF1, FAU, PROX1, NBR1, CHEK2, PTPRD, CDH20, FOXO1, PTEN, PARVG, EPAS1, MVP, RBM14, TP53I11, ABCB1
Column: NIHMS472502-supplement-7.xlsx-KIRC_AnnotTS-Gene

Genes (71): RRM1, TRRAP, RASSF2, EPHB4, PF4, NDRG1, EXT1, NOX4, SMAD4, ING4, CDH4, HTRA3, RHOB, BIN1, CFLAR, MPP3, NAP1L4, CARS1, AXIN1, PROC, DPP4, SDHD, MTHFR, UBE2D1, WWOX, PES1, CTCF, RNASEL, KPNA2, RASSF6, EEF1A1, PRICKLE1, NUP98, ADAMTS18, RELA, CUL1, TMEFF2, FOXO1, PARP1, CD82, HDAC1, BMPR1B, SLC5A8, ST7L, ARHGAP29, TNS2, MAPK14, TP53I3, FBLN1, GSDME, MVP, RBAK, CDH11, NR4A1, SOX4, KLK6, XDH, RBL2, GPRC5A, IKZF3, IFNB1, PLXNC1, JAK2, RBBP5, RBM14, PCGF2, FAU, SPRY2, COPS2, KSR1, ALPL
Column: NIHMS472502-supplement-7.xlsx-KIRC_RarelyMutatedTS-Gene

Paper: PMC3771322
